Paper: PMC11863705
Gene lists read by software from the paper's tables and supplementary files (Rummagene). Names were converted to human gene symbols, whatever the organism studied; row order is not kept.

Column: mmc1.pdf-0-ABL1
Genes (33): ABRAXAS1, ACVR1B, AKT1, AKT2, AKT3, ALK, AMER1, ANKRD26, APC, AR, ARAF, ARID1A, ARID1B, ARID2, ASXL1, ATM, ATR, ATRX, AURKA, AURKB, AURKC, AXIN1, AXIN2, B2M, BAP1, CDKN2B, CDKN2C, CEBPA, CHEK1, CHEK2, CIC, CREBBP, CRLF2

Column: mmc1.pdf-0-CSF1R
Genes (33): BMPR1A, BRAF, BRCA1, BRCA2, BRIP1, BTK, CALR, CARD11, CBL, CBLB, CBLC, CCND1, CCND3, CCNE1, CD274, CD79A, CD79B, CDA, CDC73, CDH1, CDK12, CDK4, CDK6, CDKN1B, CDKN2A, ERBB4, ERG, ESR1, ETNK1, ETV6, EXO1, EZH2, FANCA

Column: mmc1.pdf-0-Unnamed_0
Genes (33): CSF3R, CTCF, CTNNA1, CTNNB1, CUX1, CXCR4, CYLD, DAXX, DDR2, DDX41, DICER1, DNM2, DNMT3A, DOT1L, EED, EGFR, EGLN1, ELANE, EP300, EPAS1, EPCAM, EPHA3, EPHA5, ERBB2, ERBB3, GNAS, GREM1, GRIN2A, H3-3A, H3C2, HGF, HNF1A, HOXB13

Column: mmc1.pdf-0-Unnamed_1
Genes (33): FANCD2, FANCE, FANCF, FANCG, FAS, FBXW7, FGF4, FGF6, FGFR1, FGFR2, FGFR3, FGFR4, FH, FLCN, FLT3, FLT4, FOXL2, FUBP1, GALNT12, GATA1, GATA2, GATA3, GEN1, GNA11, GNAQ, MAP2K1, MAP2K2, MAP2K4, MAP3K1, MAP3K14, MAPK1, MCL1, MDM2

Column: mmc1.pdf-0-Unnamed_2
Genes (33): HSP90AA1, ID3, IDH1, IDH2, IGF1R, IKZF1, IKZF3, IL7R, INHBA, IRF4, JAK1, JAK2, JAK3, KAT6A, KDM5C, KDM6A, KDR, KEAP1, KIT, KMT2A, KMT2B, KMT2C, KMT2D, KRAS, LRP1B, NOTCH2, NOTCH3, NPM1, NRAS, NSD1, NSD2, NTHL1, NTRK1

Column: mmc1.pdf-0-Unnamed_3
Genes (33): MED12, MEF2B, MEN1, MET, MITF, MLH1, MPL, MRE11, MSH2, MSH3, MSH6, MTOR, MUTYH, MYC, MYCL, MYCN, MYD88, NBN, NF1, NF2, NFE2, NFE2L2, NFKBIA, NKX2-1, NOTCH1, PTEN, PTPN11, RAC1, RAD21, RAD50, RAD51, RAD51C, RAD51D

Column: mmc1.pdf-0-Unnamed_4
Genes (33): NTRK3, PAK3, PALB2, PAX5, PBRM1, PDGFRA, PDGFRB, PHF6, PIK3CA, PIK3R1, PIK3R2, PIM1, PLCG1, PMS1, PMS2, POLD1, POLE, POT1, PPM1D, PPP2R1A, PRDM1, PRKAR1A, PRKDC, PRSS1, PTCH1, SOCS1, SOX2, SOX9, SPOP, SRC, SRSF2, STAG2, STAT3

Column: mmc1.pdf-0-Unnamed_5
Genes (27): RB1, RET, RHEB, RHOA, RIT1, RNF43, ROS1, RUNX1, SAMD9, SAMD9L, SDHA, SDHAF2, SDHB, SDHC, SDHD, SETBP1, SETD2, SF3B1, SMAD2, SMAD4, SMARCA4, SMARCB1, SMC1A, SMC3, SMO, XRCC2, XRCC3

Column: mmc1.pdf-0-Unnamed_6
Genes (24): STK11, SUFU, SUZ12, TAL1, TCF3, TENT5C, TERT, TET2, TGFBR2, TMEM127, TNFAIP3, TNFRSF14, TP53, TRAF3, TSC1, TSC2, TSHR, U2AF1, U2AF2, UBA1, UBTF, VHL, WT1, XPO1
